Paper: PMC7288346
Source: Rummagene, which extracts columns of genes from supplementary tables. Genes are given as human symbols even where the study used another organism, and not in the table's order.

Column: genes-11-00556.nxml--Protein
Caption: deacetylases, zinc-dependent HDACs, while omitting the sirtuins (SIRTs), a family of NAD(+)-dependent histone deacetylases (**Table 1**)  Classification of histone deacetylases. The current manuscript will focus on ‘classical’, Zn2+-dependent HDACsHDAC1HDAC2HDAC3HDAC8HDAC4HDAC5HDAC7HDAC9HDAC6HDAC10HDAC11SIRT 1-7
Genes (11): HDAC7, HDAC3, HDAC6, HDAC11, HDAC10, HDAC8, HDAC5, HDAC1, HDAC4, HDAC2, HDAC9
